Gene lists read by software from the paper's tables and supplementary files (Rummagene). Names were converted to human gene symbols, whatever the organism studied; row order is not kept.

Genes (10): RPL14, RPL18, RPL21, RPL22, RPL23, RPL24, RPL26, RPL27, RPL28, RPL29
Column: 41591_2026_4665_MOESM1_ESM.pdf-1676-Unnamed_0

Paper: PMC13768162
